Source: Rummagene, which extracts columns of genes from supplementary tables. Genes are given as human symbols even where the study used another organism, and not in the table's order.

Genes (2233): CABCOCO1, PYGM, TEX15, SPI1, CLEC4E, GRB14, TMEM176A, ADH6, USP9Y, NGB, CD5, CELF5, MMRN1, SPX, LCE3A, TNNI2, LRRC3B, RSPO3, SFN, OSCAR, KLK6, ITIH2, WNT7B, USP2, EREG, CD70, GZMB, KLK8, LYPD2, NRXN2, BCL2, DEFA6, SNAI3, MAP1B, SIGLEC9, SCML1, DRP2, RARRES2, AKR1C1, FCRL1, PRSS3, CALCA, RASL11A, APOD, COL14A1, SYT1, MYBPC1, DPY19L2, P2RY1, SLC5A9, FRAS1, LGALS9, CACNA1E, NHLRC1, CHST6, ITGAL, PTPRC, TRHDE, CTAG1A, GPD1, SLC7A8, SNX20, STXBP6, GPIHBP1, STEAP4, TMT1A, OMG, KRTAP5-9, ANGPTL1, PHGR1, SP6, NOL4L, CSF3, PRKG2, JAML, TRIM54, NCAN, EFCAB12, MRAP2, GYPC, MAGEA6, SLC35F3, HTR3A, DNER, MSX2, HSPA12A, HLA-DQA2, MLPH, TWIST2, ZC3H12D, MIA, DDAH1, DES, LAMC2, WFDC2, TMIGD3, ENPP2, FCN1, SLCO5A1, TRIM72, CEL, CD6, RPTN, SIRPG, SPRR1B, PCDHAC1, SLC30A2, EXOC3L4, DEFA5, SLC4A4, TNFSF18, FXYD6-FXYD2, SLAMF6, SLC26A4, XG, SMIM31, FOXN4, VENTX, EPHA7, SEMA3D, MUSTN1, KRT86, FMO3, ETV1, MUC1, SPIB, ERG, COL4A4, S100A1, MYCN, MARCO, PLA2G2D, ASB5, PIP, SAP25, SFRP1, NUDT11, RAP1GAP, WNK4, AXIN2, PGM5, CYP27A1, DOK5, TNNC2, PLCB4, CXCL1, GAPT, CFP, MAP4K1, KRT76, CLDN18, PNPLA1, GADD45G, REEP6, HSPB7, RASGRF1, ANXA10, ODAD4, VWC2, PDE6G, SEPTIN3, TCIM, LY96, SLCO4C1, SERPINA4, TMEM108, NOTUM, ACAP1, PCDHA7, RSPH4A, SLC1A5, KLK1, LIN7A, OBP2A, VILL, SCN3A, SCRG1, IRX2, PDE1B, SPOCK3, TLX2, SLC17A9, LY6D, REG3A, IRX4, TRPV6, SERPINB5, KPRP, CADM3, DKK4, FLRT2, CHRNA3, WFDC5, ENPP1, STK32B, APOA1, KRT74, H2AC8, CLIC3, FCRLA, PDIA2, LY6G6F-LY6G6D, ATP7B, LTB, KCNMB1, TMEM233, GAGE12G, CHRM3, CDHR1, TAGLN, NEGR1, KCNMB4, CALML5, CAPN13, TRIM9, NXPH4, BCL2L15, CLSTN2, THSD1, BPIFC, ASTN1, COCH, CTSW, TLE2, RAB26, ADAMTS6, PCDHA9, YAP1, SNAI2, REEP1, TRIM31, RNASE4, GPSM3, FCGR1A, SLC12A8, HBB, FUT6, KRT23, TESPA1, COL4A3, FABP4, GRAP2, UGT2B28, IVNS1ABP, SERPINA6, PSORS1C1, GAGE12F, ANPEP, ADGRF1, CDX2, SERPINB13, ASCL5, KIAA0319, IGFBP6, OLFM4, EPGN, ANKRD18B, QPCT, B3GALT5, PLEKHB1, ABHD12B, PSD, SPINK1, NCMAP, CALCB, CRCT1, KCNJ5, SPRR2E, WDFY4, SFRP4, SLC47A1, H2AC14, CLEC10A, CEACAM7, OCA2, LCE2C, UPK3B, ENPP3, CD1A, SOX8, CCDC60, RASGRP2, GPR171, TLR4, HAL, TMEM150C, HOXC6, TMPRSS3, FSCN2, MT4, VSIG2, PTGFR, PEG10, EPS8L3, F13A1, STUM, DHRS9, PLEKHG7, H2AC17, ADAMTSL4, DIRAS2, SCGB1D1, CDH17, TFAP2B, KRT14, FCRL3, CACNA1S, CPXM1, UGT1A7, ERVH48-1, HOXC4, SULT1C2, SLITRK6, MUCL3, TTC36, C3, PCOLCE2, COX7A1, FAM153A, FGG, AJAP1, TP53AIP1, ZMAT4, DBH, CFAP45, FBP1, ARHGAP9, UGT1A10, SEPTIN1, GCLC, C16orf89, PRSS33, KLHL6, DRAXIN, RASD1, ORM1, ZIC2, KCNK2, CPEB1, HLF, GPNMB, NPR3, FSIP2, HGF, DNAH6, CHRDL1, KRT83, MYZAP, GGTLC1, SLC35G1, KCNQ1, SNTN, DEFB1, VNN1, DPP6, STAC, NCKAP1L, DPEP1, TTLL7, CNIH3, ZNF831, CCL3, MSI1, HHLA2, PAX8, FAM174B, FOLR2, MMP12, LHX1, TDRD12, UGT1A9, RPS6KA6, LTF, TMEM163, PADI2, RUNX2, SLC26A2, ONECUT2, PCDHAC2, AIF1, CXCL6, DEFB103A, VWA2, CLDN2, LGR5, CTCFL, ANKFN1, FOXJ1, ASPRV1, VSIG4, RADX, CD52, GLI1, MN1, GNLY, DNAH7, CBR1, CPXM2, CLU, NOS2, NKD2, POU3F1, ACTC1, CFAP91, LIME1, CCDC17, DEPDC7, ADAM23, CHGB, BIRC2, CEACAM21, UGT1A6, KCNN4, SHISA6, MRLN, SP140, NKAIN4, LMTK1, KCNH3, GPR84, DLX6, H1-4, DNM3, CP, LTK, THRSP, WNT10A, LAMA1, UBASH3A, SLC12A5, CYP4F12, TNFRSF19, NCF1, PON1, GJB6, NTNG1, SACK1A, ALDOB, CCL5, FGF18, JAK3, RTP3, CAV1, RORC, LAMA2, DPP10, HS6ST2, RAB38, SCN1A, PCDHA12, HAS2, ACY3, RASAL3, SLC38A11, GAD1, SEC14L5, GPR65, TMEM63A, FBN3, CIMIP2C, KRT2, INSM1, KLRB1, TMEM238L, IKZF1, LIN28B, HOXB5, CITED1, CTTNBP2, UMODL1, FGF8, HS6ST3, ASRGL1, LST1, AMTN, PCDHA11, H3C12, CXCR3, GSTM3, PTPRT, SPOCK2, ADGRG2, CATSPERB, TAC3, ADAMTS18, RBP1, KLRD1, IGF2BP1, TAS1R3, RIBC1, LOC124900286, LRIG1, ITIH5, AGR3, ROS1, C11orf87, PIK3AP1, ECM1, BLK, GHR, TNFRSF13C, RAB6B, LGALS7, ACE2, GPR82, SFTA2, MATN3, CEMIP, ALPL, ALPP, HOXD10, PLA2G4A, DMRT3, TAMALIN, ARL14, SLC17A7, HCST, IGF1, HOXC12, TLR9, C13orf46, KRT73, ERP27, UBD, NDP, RAB37, CCDC9B, CALML3, ADTRP, ERLN, PLA2G2A, CBLIF, PHYHIP, KCNA3, CYP19A1, PDE10A, TCP11, ORM2, IL1A, PPP1R1A, ATP6V0A4, POPDC2, ADH7, CELF4, HSPB6, YBX2, MFAP3L, APCDD1L, TRMT9B, P2RX1, POU5F1, GAS2L2, SERHL2, JAKMIP3, ANKRD29, SFTPA2, LSAMP, PPP1R16B, DOK2, CXCL9, GZMM, VGF, C7orf57, IRS4, HPN, NOXO1, RTBDN, EBI3, BEX1, GABRQ, RAMP3, TLR10, ORMDL3, CCL14, IL36R, PLA2G3, RSPH1, GLI2, PIEZO2, EPYC, KISS1R, LRP4, PPP1R14D, TNFSF11, CADPS, CST1, SUSD2, BTK, CST7, MT2A, SAA1, CFAP126, CYP2A6, SERPINI1, HIF3A, BCL11B, DSG3, TSPAN7, GPAT3, ADAM32, PCDH18, MZB1, PIGR, COL22A1, BCL2A1, TIPE2, NCAM1, SLC13A2, CCSER1, SLC27A6, CTNND2, KLHDC9, ZNF69, CDH23, NEFL, WNT11, SERPINB2, CPA6, LILRB5, SCIMP, TXNRD1, SCNN1B, SLC5A1, PCP4, RHEX, FSTL4, SRL, RAET1G, XIRP2, TM4SF5, BEX2, FST, PRR15L, ZAP70, OTX1, CAMP, CLDN11, ADIRF, LDHD, SORBS1, BRDT, DLX5, INSYN1, NEK5, GAL3ST1, SHISA2, MICU3, GLDC, BCHE, ZCCHC12, CTAG2, CDH8, RNF39, GIMAP1, CD163, SLC44A4, FGFBP1, MUC6, CBR3, ACTA2, UGT2B11, MAPK8IP2, TFCP2L1, S100A9, TMEM123, SLC24A5, GNG4, LYL1, PYHIN1, DNAI7, PRSS1, LCN12, MSX1, TPH1, HSD17B6, CHRNA9, LRRK2, CYP1B1, SMIM24, DLL3, ADGRG3, KIT, IQSEC3, RAI2, NME5, ADAMTSL2, KIF19, SMOC1, DMBT1, ACAN, COL28A1, DDC, FCER1G, CECR2, TYROBP, IRAG2, BMPR1B, ARHGAP40, MMP7, PHPT1, ST8SIA2, SHC2, SHANK2, DDN, FZD9, DMRTA2, SOX14, PTCH2, WIF1, GATA6, GLT1D1, CCDC160, EEF1A2, PDZK1, LAG3, CYP2S1, FAM178B, ESPN, CYBA, ODC1, POU5F1B, CIDEC, SLC30A3, KCNQ5, ADRA2C, PBLD, STEAP1B, B3GAT1, CHIA, CR1, ZMAT1, GALNT17, GPR37, SOX11, ABO, RNASE2, MUC3A, LAPTM5, CCL15, IFITM10, RIPOR3, CFAP46, CLDN5, CFI, SPDEF, FOXE1, GRAMD2A, SERPINA1, FOXL2, F5, ECRG4, ANKLE1, CYP21A2, CCDC170, SBSN, GAS2, CD177, CNR1, FAM47E, LRRC2, TM4SF4, CD19, MYEOV, GRIA2, ABCA12, OVGP1, ALOX12B, PTPRZ1, ZBTB20, CDSN, MYH2, ODAM, BNIPL, PLA2G2F, B3GALT2, XKRX, F2RL2, TMEM132E, BEST3, VIT, KLHDC7B, PLEKHD1, TMEM40, NPTX1, CIDEA, CFAP74, NR3C2, TMEM100, SMC1B, COL9A3, DRC11, GABRA3, SEMA5B, PRR9, EDN2, GPR160, CYP4B1, RHOBTB3, COL23A1, SUSD5, MFAP4, CD207, LEMD1, BATF2, TMPRSS11F, IVL, SLC39A2, PLAAT4, SYT13, CALB1, SCGB1D4, TNFRSF11B, FUT3, GJA1, ACP7, LY6G6D, POU5F2, CRYBB1, CYSRT1, MDFI, C9orf152, SELPLG, PNOC, VSIG10L, IYD, PIP5K1B, ALB, SCNN1D, KLK2, MYL9, SNPH, GABRP, PAK3, CNGA3, ENTPD8, KRT3, IGSF21, GIMAP1-GIMAP5, PRODH, TOGARAM2, NKX2-3, CCL19, IL33, NDNF, SASH3, ARHGEF33, DMD, BMP6, CEACAM5, AZGP1, TDRD10, PRSS53, REG4, IDO1, CES1, DACT3, ADAMTS19, POMC, LMOD3, HSD17B3, PRKCQ, CACNA2D2, P2RY8, NOSTRIN, TUBB2B, PLIN4, RNLS, ADAM33, KRTDAP, ARFGEF3, GPR155, PCYT1B, PPP1R27, MB, EPHA10, S100A12, PCSK2, CRLF1, COL4A6, MYOT, PDE9A, SCN8A, POU6F2, BPIFA1, TBC1D10C, TNS4, PCSK1, FHL1, PON3, PCDHA2, RAB7B, ARMC3, SNAP91, SPTBN4, CXCL17, MSLN, KLRG2, TEKT2, CYP4F11, SLC47A2, CFD, XCR1, ZBTB7C, GRIN2A, SEMG1, CCDC144A, GAL, MNX1, KIAA1549L, SPEF1, PLEK, CAPN5, MOXD1, S100A2, LMO3, S1PR4, SCGB3A1, SLC16A1, CASQ2, TFPI2, CLDN6, TTN, SDK1, PCDH20, FBXL16, TMEM178B, CAPS, KLHL4, LGALS4, TCF21, GBP6, MYO15B, DKK2, NKX3-1, DEFB4B, NCCRP1, CAMK2B, HPDL, PLAT, HAS3, ISM1, DYNC1I1, GPR156, SOWAHA, LOXL4, MUC2, EPHB6, HOXC10, KNDC1, RNF157, HNF4A, LRRC31, IL10RA, LY9, SLCO2A1, SYNPO2, CD79A, UPK2, DNAJC22, CR2, C4B, ITGA7, LHX6, PRSS56, SLC8A2, LDHB, CD3D, IL2RG, LGI2, BIRC7, RHCG, SOD3, NTS, PHLDA1, PSORS1C2, FOLR1, SCTR, ENTREP2, KHDC1L, ZMYND10, GLI3, FHDC1, SCGB3A2, HSD17B2, PRSS12, ACTN2, CAPN6, CD109, ATP13A5, SPEF2, PCDHA5, ALOX15, CD8B, C2orf72, TCAP, CELF3, PAX9, OLR1, C4A, SERPIND1, TENT5C, PRELP, SCN9A, GALNT16, PDE6B, PTH1R, SPRR2F, DPEP2, KCNB1, ADCY2, F10, RNF186, WNT6, CASP14, FOXQ1, RGMA, MYEF2, C2CD4A, FGF9, CD37, GGTLC2, RUNDC3A, ITGB2, MYBPC2, LRATD1, NEURL1, IQGAP2, SPTSSB, IGF2BP2, SLC39A5, NRXN3, SCNN1G, ENDOU, C4BPA, PAX1, MAGEA3, PENK, EGF, GSTA1, KLK14, FCRL2, CLCA4, ARMH1, TSPAN8, CCDC78, CD40, ISM2, HAP1, CD53, FOXI1, WFDC3, LRRC26, GJB1, ELN, BAALC, RET, CFAP276, PARM1, CIMIP1, GLRA3, NFE2, SOBP, CCR4, SERPINB7, FERMT3, CLDN9, PCDHA3, GATA3, KCNG1, CD274, CD3E, FEZF1, ST6GAL2, CTSE, LRFN5, IGFN1, KRT10, FREM2, PTPRH, WSCD1, LGALS9B, FXYD6, KLK12, TUBA3E, VPREB3, CHL1, CD2, NRG1, FOXL1, ENPP4, PARVG, SCARA5, PI3, GALNT8, PCDHA1, SYTL5, SPINK6, NUGGC, GPBAR1, FLG, CYP3A5, NEURL3, LAT, SSTR1, ANO5, VSTM2L, SPATA6, SH2D1A, MGAM2, ACSL6, PCDHA4, GAGE12B, RCAN2, CHI3L2, PRSS27, RBFOX3, LAMP5, TMEM125, PLP1, ENTREP1, RNASE7, ATP10B, MME, LIMS2, CCNA1, FBXO2, RAET1L, LEFTY1, IL10, OSBPL6, FCRL5, OSGIN1, PTX3, SFRP5, RNF183, EPS8L1, GGT5, FCMR, MCF2L, CDHR3, CXCR6, SFTPB, RBP5, BATF, KIF5C, LTC4S, P3H2, IL12RB2, KCNK15, ADGRG5, IGF2, RHOH, SYCE2, C8G, FAT2, FOXD1, HEPHL1, LCE3D, MOV10L1, SCN5A, TMT1B, FGF3, TRIM7, CRISPLD1, PTHLH, GLYATL2, CABP4, SULT2B1, PNMA5, SLC6A20, MYOM1, USH1C, DHDH, AGR2, WNT9A, SPOCK1, KRT79, CYP2D6, SFTPA1, AQP5, PRTG, IRX3, SPRR2B, BBOX1, SLC12A2, CORO1A, KRT16, KCNH1, CD8A, ERO1B, CDH4, CCL13, ST6GAL1, MAK, MYPN, EFCAB13, SCN7A, CFH, GJA3, CD27, LYNX1, NXPH3, RAB3B, MAGEA10, FABP3, BEST2, CCDC190, FAM25A, BHMT2, MESP1, ZBTB16, ME1, GPX2, SDR9C7, SLN, GMDS, PROX1, PAX7, MUC16, ARL9, SYCP2, FZD10, LMO2, GAGE12J, HPR, DNAH2, CPLX2, TSPAN5, MEI1, CCDC28B, HP, TG, CD48, SHC4, PARP15, NKAIN1, HVCN1, ZG16B, SYN2, GSDMA, SEZ6L, NPC1L1, DSG1, TNNT3, OR2I1, GAL3ST2, KEL, GOLGA7B, MYO1A, SPINK5, CAVIN2, ZBED2, AKR1C3, CYTL1, JPH2, H4C16, CCBE1, TM4SF19, KRT36, ARHGAP6, MAB21L4, SCGB2A2, EDDM13, HOXD13, SPMIP6, CYP2B6, LRG1, IL6, ELF5, TBX15, LRRTM2, EMID1, PNMA3, GNG7, CALB2, MLC1, ITK, C1orf162, TMEM150B, CNN1, IRF4, TCHH, SP5, ARHGEF4, DLX1, PKDCC, ADIPOQ, CAPN3, BMP3, GABBR2, CLEC2L, CD300C, IL23A, KCNA2, KRT81, KLHDC8A, ADCY5, BAMBI, KLK11, IL1B, MYRF, C7, RSPO4, RIC3, HOXB13, SPNS3, GDPD3, FSCN1, SIX2, GPR83, SMIM1, PKD1L1, INS-IGF2, IGLL5, ANKRD34B, PLA2G12B, VCAM1, HAVCR1, APCDD1, GGTA1, SOX17, CUX2, PLIN5, IL20RB, CHRFAM7A, TRAF2, DSC3, GIPC2, ACSL5, SKAP1, ESYT3, FLNC, CD14, KLHL41, WSCD2, TCL1A, PCDHB5, CFAP54, XPNPEP2, ESRRG, VSIG8, MMP3, CCDC40, ACHE, MYOCOS, GNA14, PGLYRP3, KRT24, MEIOB, CPS1, SLC6A3, NPTX2, SIT1, NUDT10, KLK4, CCL18, ADH1A, SERPINA5, MTMR7, LCN2, PNMT, S100A3, PITX2, ADAMTSL3, H2AC20, CREG2, SLC16A14, PLA2G1B, AOAH, IRX5, EIF5A2, GPR35, SERPINE2, SLC26A9, SLURP1, ABCC2, MYBPH, HMCN1, SOHLH1, XKR4, GMFG, ILDR2, CRHR1, MLIP, CTSV, CYP4F8, QRFPR, FAT3, CHST1, NRAP, NRIP3, RELN, COXFA4L2, FAM43B, TNNT1, HLA-DRB5, MMP28, RGL3, HOXC11, CST6, PPP1R1B, PRSS21, FRZB, VAV1, PTGIS, CST4, CHRNA1, MS4A6A, MLXIPL, CLDN8, KISS1, TOX3, PLA2G4F, ASCL1, ASCL2, FGL1, CDH2, CREB3L1, KCNE3, CRYM, EYA2, PDX1, BCL2L14, CDC42EP5, CCR10, GMPR, PLA2G4E, MAN1A1, CSTA, SIGLEC1, ZNF460, CRIPTO, CD36, SPRR2A, COL17A1, MAMDC4, ENKUR, DDIT4L, ADGRE1, AOC1, CSPG4, FMO5, PHACTR3, CDH18, ARHGAP26, IQCH, SST, GALNT4, CD209, CD28, SLC19A3, ENTPD2, SLC6A12, FXYD1, FAM177B, OGDHL, GAGE1, GLB1L3, EFEMP1, SAA2-SAA4, STC2, KRT7, CALY, PCDHA6, FBN2, SPRR2G, AOX1, MGAT5B, S100A8, TNFRSF13B, CD33, RNASE1, PDZK1IP1, WASF3, RAB20, DLX4, MAOB, COLEC12, WAS, CDH16, PCP4L1, NWD1, LGALS9C, NHERF2, ABCB4, FAIM2, PRSS23, HLA-DOA, AMBP, PADI3, GRIN2B, CRYBG1, TSPAN11, TFF2, LRTM2, BEND5, C1QB, OGN, PDE4C, ITGA1, SLC6A15, TRAF1, SPRR3, CYP2A7, SGCA, SMIM22, LORICRIN, SERPINB10, HID1, DLX3, MYC, SALL1, GKN2, DRC12, SLPI, ANG, KRTAP3-1, PTPRCAP, COL26A1, NBEA, CSF2RB, HKDC1, RETN, CXCL14, DCD, FAM216B, TAFA3, SHE, SLC25A18, AMOT, SPMIP5, LDLRAD1, KIRREL2, PI16, FA2H, DMKN, C12orf56, SLC30A10, SLC16A11, PLEKHH2, ARSL, BPIFB2, MAGEA1, PKP1, KRT6B, EFHC2, TKTL1, KRT17, DUSP9, GZMH, CD8B2, CYP4F22, PLEKHG4B, CDH12, C1QA, LAIR1, ACTL8, NUPR1, ADAMTS8, ATOH8, TIMP4, CCN5, FOXA1, LAMA3, ZNF518B, CLDN17, ANKRD45, KLK10, GAGE13, GLYATL1, FCER1A, MDGA1, NRCAM, PMCH, IL1RAP, LYPD5, MYO3B, KRT1, FAM81B, KRT84, EGFR, C11orf96, NEU4, ENPP6, VEPH1, ATP2A3, TESC, GCLM, CHI3L1, FGB, CYP24A1, UPK1B, GREM2, DOCK2, CAB39L, SERPINA3, KRT31, GPC2, IP6K3, MMP2, CIMIP5, SCUBE3, ACTA1, SBSPON, DLGAP1, CCRL2, SLC13A5, ZFHX4, UCHL1, PRR15, HES6, IGF2BP3, SPINK7, ANKS4B, PLEKHS1, NELL2, NKG7, FMO2, LYPD3, GZMK, IRX1, MUC19, CHIT1, VWA3A, MMP23B, FAM25G, MILR1, ATRNL1, SPOCD1, ANO1, SIX3, SH3BGRL2, TGM1, HSD17B13, CORIN, WDR74, GAGE12H, GABRB3, SLC3A1, ATP13A4, S100B, AKR1B10, STAC2, TSPAN1, ABCC11, NMU, GDNF, ACKR1, IL36G, EPHX3, MYBPHL, KLK7, DNASE1L3, GPC3, VTCN1, ACACB, PGAP3, GFRA3, UGT1A4, CILP, ZNF385B, INHA, BCL2L10, HOXD11, TNXB, CAMK2N2, SPSB4, AADAC, DMBX1, RUBCNL, CCL8, LILRB4, SHISAL2A, RGN, TIFAB, LCE3E, CXCL11, MUC5AC, SLC22A31, KYNU, CHGA, ABI3BP, SYN3, CLEC4G, NAP1L2, AOC3, FGF20, CFAP65, FCER2, UNC93A, SOHLH2, HK3, MYO7B, ITLN2, GAGE10, FN3K, DOCK11, CTSG, EDIL3, ADGRD1, DKK1, ASPG, HSD11B2, H4C5, RTN4RL1, SLAMF1, IGFL1, ICAM4, RPS6KL1, CLCA2, SULT1C4, TMEM178A, POPDC3, ABCC5, CGREF1, PADI1, LRRN2, PYGL, KIZ, EDAR, CRTAC1, DACT1, DNAH9, GIMAP5, CHRNA7, SLC2A4, SLC28A2, TMEM213, ITGAM, DSP, STAB1, MYL11, SYT8, DIO2, BTNL9, NEFH, DISP3, PALM3, HGD, TMSB15A, CDH6, PDE3A, CES3, ITGA6, LRRC4C, SCGB2A1, UGT3A1, C1QC, GAGE12D, PCLO, MUC15, IL17REL, ABCA4, CRYBA4, MUC13, MYH11, ADRA2A, NR2F1, KRT13, STRIP2, BMAL2, ADH1B, CACNA1H, CIMAP3, ONECUT3, MMP10, HAPLN1, DLK2, DNAJC12, ABCC6, PRKAA2, PROM1, DMRT2, PEBP4, PCDHA10, ARHGDIG, ADH1C, DNAH14, HUNK, SMOC2, LCN15, VTN, VIL1, SEMA3E, LSP1, XK, CD7, EVI2A, SPATA6L, MEOX2, RCSD1, HYDIN, SP7, EN2, CAPN8, ERICH5, GZMA, REM1, TINCR, LRP2, DRC1, LMOD1, USH1G, BLACAT1, LDB3, MOGAT2, EVPLL, SPRR2D, PVRIG, GCK, WNT16, FGF19, LGALS2, SMIM5, GSTM1, PCDH19, PPP2R2C, CMKLR1, PARD3B, ALX4, IGSF11, DPT, RNF182, GRM8, GLIS3, SLC16A4, PRTFDC1, TENM2, ARTN, H2BC18, EOMES, NKPD1, GSDMB, CD164L2, ABCA3, REG1A, BMP5, PPARG, TRH, LAT2, ZFAND2B, OXGR1, ODAD1, MAP2, JPH1, NCR3LG1, HBA1, CFAP221, FGF13, ARHGAP44, LRRN3, CCL26, MRC1, GGT1, LY86, TFF3, KIF12, DCHS2, C2CD4B, AMBN, CACNA1I, TEKT1, TFF1, FASLG, PANX2, NES, CHODL, SNCG, LIX1, COL2A1, SRPX, CACNG1, CFAP90, ASS1, CTNNA2, BMP4, ALDH1A2, APOC1, GLYCTK, CD180, CRIP1, TF, FMOD, MAP7D2, NTRK2, SOX6, AREG, AKR1C2, SYNGR3, SFTPD, MAGEA11, ITLN1, PLPP4, PDCD1, CIBAR2, CBLN2, MS4A4A, SNAP25, MS4A1, HOXB8, UNC5A, ERFE, KLF2, ERN2, PPP1R14C, ZIC5, TNNC1, TMPRSS13, AKR1B15, MYH7B, B4GALNT1, MAPK15, TMEM158, PCDHA13, CEACAM6, UGT1A8, ADGRV1, SELENBP1, HLA-DQB2, HOXA1, ALDH1A1, MUC5B, OTC, FAM89A, VXN, KRT85, GATA5, CLDN3, KRT5, SOX2, FAM3D, FDCSP, IRF8, LPL, LCE1C, HBA2, SOX15, HNMT, FGF4, ZNRF3, NKX1-2, PARD6G, JAKMIP2, PRDM8, FOXI3, TMPRSS11E, CHST11, RNASE6, IL21R, PRSS36, H2AC13, SGK2, ATP6V1B1, PRKCB, COLGALT2, PTGDS, LRRC55, C6orf15, HEPACAM2, TNNI3, PHYHIPL, AQP6, CFAP20DC, TRPM8, GPT, GABBR1, IL33R, EXTL1, DKK3, KREMEN2, CD79B, MMP13, LRRIQ1, AKAP12, TMC5, LRRTM1, PLA2G4D, CHRNB4, KPLCE, LPXN, SLC22A11, HLA-DOB, SIX1, C11orf16, ITGB8, SNCAIP, LGI4, SPATA18, ADD2, CYP1A1, GRM4, NIBAN3, DEGS2, CHD9NB, KLK5, PCDHA8, SCGB1A1, PRAME, CLRN3, AMDHD1, LGALS7B, SDK2, PTPRE, CCDC80, SELP, RASL11B, IGFBPL1, DEFB4A, PLIN1, FUT7, CD4, COLEC11, CYP26B1, PLAAT2, TRIM36, PTGR1, OTOP3, GRIN2C, SAXO2, TCN1, A2ML1, PNMA2, CST2, BCAS1, CRISP3, LHFPL7, CRABP1, FLG2, SLC4A8, MUCL1, ZBP1, RNF212, LYVE1, SYNM, DEFB103B, FPR1, GPA33, GDPD2, OBP2B, CYS1, ALOX15B, TLL1, SPMIP8, NCF4, HOXB6, MAGEB2, ADGRL3, BRINP2, ATP1A2, UPK1A, SYT2, KRT27, ELAPOR1, PLA2G10, CCL17, BARX2, NKAIN2, PTPRN, SLC34A2, HLA-DRB1, AFF2, GABRB2, AR, COL21A1, ERVMER34-1, HPSE2, FRMPD1, KRT78, SYT12, SELE, MESP2, LRRC4B, MT3, LARGE2, TMEM176B, SLC12A1, BIRC3, PLAC9, HNF1A, C4BPB, FCHO1, PRR29, SSTR2, CRACR2B, TNFSF8, AQP7, LRRC15, TJP3, FERMT1, PCK1, VNN2, THSD7A, ZNF683, SPRR4, RNF222, CSMD3, FER1L6, IL34, APOE, KL, LCK, IL22RA2, MKX, SPRR1A, TPPP, WFDC12, FAM25C, CDHR5, ACKR2, SRXN1, CRMP1, VMO1, SLC7A11, ACSS3, ADGRB1, LBP, SPINK8, NCKAP5, METRN, KLHDC7A, SECTM1, TAC1, ACTG2, HTR7, PIK3C2G, CHST4, ALOX12, PSCA, RNF128, SCN2A, RAB42, RYR2, KLK13, FOXC2, ODAPH, FABP7, NINL, CXCL5, SPATA17, KRT6A, CHRDL2, LRRC17, PDE1C, MGAT3, FOXG1, GAGE12C, ASB2, BICDL2, LINGO1, HPGDS, GAGE2A, CDHR4, APOBEC3A, CD69, TGFBI, SLC6A2, CA6, S100A7, FABP1, ALDH3A1, PSTPIP1, C16orf54, GSTM2, LHFPL4, CLIC6, GP2, FAM3B, CHST9, PLN, MRGPRF, MS4A8, GREB1L, SAMD13, CFAP43, CDHR2, FAM107A, FGFBP2, LRRN1, TRIM15, POC1B-GALNT4, LY6G6C, VSNL1, DNAJB13, LRP1B, HMGCS2, PLAC1, MNDA, POU2F3, S100A7A, ALOX5, BAAT, SLC23A1, LRCOL1, PLPPR4, KRT6C, AKR1C4, ITM2C, CD22, IRX6, PIPOX, ABCC12, TCF7, GATA4, CYP27C1, RNF43, PNLDC1, CYP2W1, CYTH4, NEFM, KREMEN1, ELOVL4, S100P, NKD1, INA, ZNF682, NEXMIF, UGT1A1, SPRR5, BPIFB1, CCDC169-SOHLH2, CMA1, EDN3, TUBA3D, SCG2, AFF3, PLCH1, GAGE12E, CNFN, CFAP144, CYP4F3, MUC4, HORMAD1, ITIH4
Column: MOL2-16-1451-s009.xlsx-Supplementary_Table_4-Unnamed_0
Caption: differential gene expression analysis between HEMOHigh and HEMOLow tumors from TCGA's UCEC cohort (Table **S6**)  Table S6. List of differentially‐expressed genes associated with HEMO in 8 TCGA cohorts (BLCA, BRCA, CESC, COAD, HNSC, LUAD, LUSC, UCEC)  Click here for additional data file

Paper: PMC8978518 (part 1 of 2)
